Source: Rummagene, which extracts columns of genes from supplementary tables. Genes are given as human symbols even where the study used another organism, and not in the table's order.

Genes (1086): TMTC1, NDUFC2, GSN, NCOR1, INSL3, NAB1, ITGAL, IPO9, TBC1D3C, FANCM, ZNF77, MTIF2, UBTF, TSPAN4, NEDD8, WDR47, FDX2, MATR3, GRAP2, SYNDIG1L, GRAMD2B, SPINK6, CLPSL1, PARP8, DNAJC3, SYTL2, EPRS1, SPATA13, PCID2, MTFR1, KMT5B, PACSIN2, ZBTB20, PCCA, TMED9, ATP5ME, SKAP1, PSMD6, CTNNAL1, ITGB5, ADGRV1, UNC13D, PAK2, KCNH3, TMEM144, ACBD6, CBX3, ZNF684, DAP3, RAB3C, GPBP1L1, PRIM2, ASTN2, RAI14, HSP90AB1, CYB5B, TSLIG3A, ZBTB26, INCA1, EDAR, VPS37A, AFF4, FCGR2B, DENND6A, CSRNP1, FLYWCH1, DPF1, DEPDC5, GABRA3, IQGAP1, HBP1, ACTN1, CMTM4, EQTN, POU6F1, PPFIBP1, LRBA, CEP162, TIMP2, VMP1, DST, SHROOM2, MEIS1, PEX6, SOAT1, IL2RB, KANSL1, TMEM132B, H2BW1, FAM193B, GNAS, TMPRSS6, PPP1R12B, ZBTB46, LRRC37A, CDO1, SFMBT1, RNF139, XPR1, EPS15L1, GEMIN4, TRDN, TOMM70, GALNTL6, ATF7, ACVR1B, KHDC1, ABHD11, PIGR, ABCG8, HIRA, KDM4A, SHMT2, CADM4, HLA-A, SENP6, BCAS1, MECOM, PPME1, SMN1, ATXN7L1, FAM221A, TPD52L2, RASA1, BRIP1, SMG1, ME1, CUL5, ERC1, ARHGAP11B, SEMA6C, FBXO34, LCLAT1, KANK2, NECTIN3, CEP95, RNF144B, TMEM37, QTRT2, PIK3CA, RELL1, CTXN2, RXFP1, UBE2B, WDR55, GLIS3, RASL12, DNAH3, COLEC10, RNF10, LRRC69, CAMTA1, ARHGEF17, SH3BP2, NF2, CDC20B, SLC30A10, NCAPG, PSMB7, PIAS2, HELQ, ROM1, NDUFS4, DDI2, KRAS, C12orf76, LIMD1, PLCB1, NUP214, ARK2N, HNRNPUL1, PIGB, GPHN, CMYA5, RPH3A, INPP5F, SPTLC2, DCBLD2, PIGU, KAZN, CFL1, CASP2, CTDSP2, PSMD12, C1QTNF12, ATP6V0E1, CLTC, AKR1C1, STAT5A, ISLR2, ANKS1B, TBCEL, STK11IP, CES4A, KLHL12, C10orf105, FOCAD, GOLGA5, ALDH6A1, IMPDH2, NUFIP2, LACTB2, ATP5MG, C5orf15, CLDN18, NAALADL2, ST6GAL1, MTHFD1, ETFA, PARP9, CYB5R1, EPN1, CLEC9A, GLS, ZNF33A, UBE2D2, CFAP251, TMEM70, TACR1, NMNAT1, FUOM, RABGAP1L, MIF4GD, RNF185, STK4, BLOC1S6, RBM47, REV1, ORMDL3, ELK4, UPK1A, PTPRS, ASB8, SH3GL3, SLC35F3, SLC6A16, NCK1, CDH3, TRAPPC9, LAIR1, FAM217B, FAM177A1, HMGN1, DCLRE1C, NRDC, DNAJC5, CD53, UPF1, CFAP68, KCTD1, PARVA, COPRS, JPT1, UTP11, STEAP3, AKR1B15, NUP160, RSBN1L, TENM3, ZNF383, KISS1, RHEX, HMOX2, WDR26, ERC2, PRMT5, TMEM88, TMEM143, CEP72, ZNF607, WDR37, COL12A1, SPIRE2, ZBTB6, CYP51A1, NID2, ODF2, PPIP5K2, HK1, PLEKHS1, PSMD14, MGST1, WWTR1, TRIM23, YWHAQ, DEPDC1B, TCF7L1, ACSS2, PI4KB, GSKIP, BEST2, CERK, SPINT2, ZNF135, ANKUB1, MRPL4, AP1B1, TMEM170B, RRN3, PKNOX1, ARHGAP42, SMCO2, CPQ, RAB11FIP1, ZZEF1, PIERCE1, SLC30A9, ASIP, SELPLG, PYY, KLHL15, DLST, UBXN1, WEE1, SCFD2, AP1M1, MACROD1, ARPP19, BEND7, PAX8, ERG, CCDC17, TLCD3A, LSMEM1, NOD1, TMEM123, ARL6IP1, MKNK1, ARMCX6, RLF, HIF1A, S100A6, ADAM32, GCN1, PSMC1, SRGAP3, KLHDC10, JRKL, HCK, CYP26A1, HMGCR, FYB2, ATXN3, RHOD, TUBA4A, PCMT1, ADIPOR2, PEX5L, PDE4D, ZNF143, SMYD4, RTRAF, PFKFB4, SCARB1, CTNND1, UBE4B, FILIP1, ZYG11B, ZNF587B, TRIM37, ADCY8, GMPS, SLC6A4, TUBD1, PTK6, NCOA3, SKI, ARMC1, CBLB, SGCZ, ZNF320, STAT4, MRNIP, RUMY2, SPATA31F1, CFAP54, FGD4, BIRC3, NTMT2, ASNSD1, NR3C2, ASAP2, RRP1B, BACH1, ZNF589, HSPA4, SNX11, DYRK4, MAML2, APOA4, TEX10, ATP6V1B1, RETREG2, DBT, NRG2, RAD18, PTGER2, ZMYM2, CNTN6, CD86, ZNF804B, RIC1, PPP1R14A, NECAB3, FXN, POGLUT3, PINK1, PF4V1, PRSS12, SVIL, TOP6BL, MGRN1, TRIO, CCNH, FCHSD2, STARD10, PALS1, RRM2, HSF2BP, ITPR3, NTN4, TNIK, YPEL5, GLOD4, P2RX1, NACC1, FANK1, FGF10, SYPL1, SLC24A2, KLF5, HOXC4, USP53, LARP1, GALM, AKIRIN2, SBNO2, TMEM179, IKBIP, FSIP1, CFAP144, BCAP29, NPM2, IL7R, LRRC37A2, NRG4, FCRL3, DEAF1, LEAP2, GJC3, CD109, ARHGAP10, TOMM40L, PITX3, KALRN, VEPH1, ARHGEF18, PLOD2, TPST1, SORT1, ACTR5, CFAP20DC, C12orf75, DIPK1B, TMEM63B, CD96, SULT1A2, SLC29A3, AMPD3, CA1, PEA15, ACSM4, APOM, VDR, TDRD5, NUP210L, GOLGA6L10, KIF20B, KCNAB1, FBXO22, ANO6, CTDSPL2, SYT1, SCN4B, TM4SF20, CELSR2, MAPKAP1, MBD5, ZNF418, SAP130, UGCG, MTNAP1, ICOS, CTCF, MLPH, NHLH1, PRDM12, CYP20A1, SFSWAP, TRPM7, TIMD4, SMOC2, GIN1, PTPRD, DHX30, STAU1, SKP1, DENND1A, MSH6, AOPEP, GBE1, TBCE, FHIP1A, NUP98, CD101, GALNT13, ST6GALNAC4, ZC3HC1, SYAP1, VAX2, WDR44, SEMA5B, UBC, SNX8, IGSF3, ASH1L, GOLGA6L9, DCAF8, CDKN3, FAR1, ATP8A2, TEDC1, MPV17, UTP20, RGS12, FERMT2, CLEC3A, ZNF583, PPP2R5C, TTLL1, NFAT5, SPRED2, NCOA4, RMDN2, EGLN1, FSIP2, NECTIN2, CTNNA2, RHOG, BTBD9, PLEKHH1, MRPS18B, PLEKHG1, GOLT1A, GLG1, ERGIC3, TTC23, NBPF3, MAPK1IP1L, NCBP3, MAPK8IP3, PALD1, ZNF439, SEMA4D, MAML1, SAGE1, PI4K2B, DKK4, SCG5, RAB30, SLC26A6, TSG101, ZNG1F, FSTL4, CLDN11, MNAT1, MBTD1, SPARCL1, SCARA3, HNRNPH1, TRIM2, ESR1, CCDC178, ZNF536, BMPER, LIPC, PDCL2, ZFAT, MRPS14, SH3BP4, PDSS1, TAF2, RACGAP1, CFAP36, KHDC4, C1orf198, ABL1, LSM1, MRPL47, GATD3, FGF7, DEPTOR, FJX1, MRPS23, NVL, JAK1, MLLT10, SLC4A2, IK, JAK2, SORL1, GRM3, MAP6D1, BTNL9, DNM2, TMEM163, MRTFA, DEFB126, PLA2G12B, STX6, LYPD6, TCF7, WDPCP, PYURF, NOL4L, SHISAL2A, PFDN5, FOXP1, MAPT, SIX4, SEMA6D, ABCC1, ITPR1, DBF4B, SLIT3, PPP1CB, YARS1, MAMDC2, BTG3, LEMD1, MTDH, BBS9, PLB1, SLC38A10, OTUD7B, POFUT1, MASTL, BCL3, ELAPOR2, PTCHD4, FCHO2, NCAPH2, LAMB1, ASXL1, ALK, ANKAR, MAL2, LTN1, SNX7, NDUFA7, GGA3, USP4, CSGALNACT1, SAMD5, KCNE5, CPA4, IRGM, ZCCHC10, BMX, SNAPC1, ST3GAL3, BRCA1, EYS, TYSND1, RPL39L, NOL4, MON2, ZNF347, PLA2G15, TMEM131, SLC25A21, PTGR1, UBN1, GDF11, AGO2, YARS2, SIL1, RHOBTB2, CKAP5, STK40, PSME4, WTIP, PUDP, PRKN, PCGF3, TOR1AIP2, ACTL6A, SMC3, SUFU, KCNQ1, VPREB3, DIO2, GTF3C2, IL20RB, C6orf132, AVL9, ARMCX4, FADS2, NLN, ECD, ACO1, TPM4, MAGI1, DNAJC1, ANKFY1, MOB3B, SCN5A, SDHA, RHBDF2, YAP1, CFAP53, FAM185A, VPS13B, SUMF1, AGAP4, PFN2, JCAD, AP3B1, LMBRD1, IFT88, B3GNT2, PDLIM5, SMIM2, CHD5, PHF20, FOXR1, PAF1, SNW1, CDHR3, ZGLP1, TJP2, COL4A1, TRAPPC2, PRR5L, DUS4L, SUPT20H, IPO11, DNAJC15, AP1S3, ITGA8, LAMC1, SCFD1, IFT57, MEIG1, SNF8, SPC24, CSNK1G2, CHD1, XRCC1, SMYD3, LEO1, MLXIPL, TFDP1, UBE2H, NUP188, DEMA1, TNFSF18, AARD, CDC14B, NSF, UBAP2, MROH7, CCN1, FANCC, RNASE10, MFSD1, FAM53A, SGIP1, MPP7, TRUB1, LRRC41, ARMH3, CEP20, BRD4, PDE4DIP, PEBP4, SOCS7, TM9SF4, NLRC4, GNB1, RSPH10B, EXOC4, ANPEP, SLC34A1, POLR3C, AGBL2, CCDC126, ETFB, ZNF83, DRC9, GALK2, MKRN1, TRIM11, CLEC11A, C22orf42, NNT, CHP1, ACAD10, HDLBP, WDR45B, NLRP4, ADAMTSL3, EPS15, ITGAV, ARMC2, GABRQ, CDKN1B, KCNIP4, ARHGEF10, CC2D1B, MYH13, KAT2B, ARPC2, PDS5A, ZNF280B, VPS37C, STX5, VAV1, PHC3, PCDH12, MYH10, CHN1, ARHGAP29, WDR91, PUS10, TRIP11, EDEM2, NONO, SF3A1, ANKRD61, FAM161B, CEP192, SCUBE1, SF1, FGGY, ABRAXAS2, ATP5F1E, C19orf53, CNTN5, MED15, PAX3, STK24, CD37, SOWAHD, WDFY2, CACHD1, SCN3A, PTTG1, UBA2, MED17, PDIA5, DDX55, CDH8, SANBR, CYP26C1, LHX6, SMARCC1, CPSF7, SLFN12L, TTLL13, ZFP64, PPM1E, COX16, BAG4, ARL17A, CD79A, GSDMB, STAG2, RAB18, NCOA6, ARHGEF3, MCAM, XCL2, ZBTB25, BABAM2, CBARP, EFEMP2, LRRK1, KCNJ6, PABIR3, WDR75, SH3D19, TNRC6B, AVPI1, LAMB4, GP1BA, HTN3, AGFG1, NAAA, KIF6, NCOA2, SLC25A45, PLPP1, STT3B, DOK3, SSB, RAB7A, MORN5, AATF, EHF, KDELR1, WNK1, CDC42BPB, TPX2, CHCHD10, MGA, BACE1, TEAD1, CMSS1, ZNF280D, FGF18, BSDC1, CD44, PTPN12, BPNT1, RANBP3, ABCC4, ACAT1, ZNF511, ZSWIM8, ZCCHC8, SNX24, FUBP3, ANXA4, HIVEP3, NSMCE2, PACRG, TACO1, SIMC1, NUDT17, GRB7, GUF1, MDC1, TMLHE, OPRD1, ATAD2B, CAPN11, ALG8, USP50, NELFCD, MND1, STON2, PAIP2, LDLR, SKIDA1, TNFRSF19, TRPC6, CORIN, CLDN16, LIN52, C11orf16, MSL2, TBL1XR1, RBBP8, SNX2, ZFR2, SIX1, NFE2L3, PRR5, ZMPSTE24, CDK14, CDH13, CAMK2A, LYZ, SH3TC2, TXN2, BRK1, OR7G2, SCUBE2, HECTD4, PCNX1, PRRT3, PCP4, OFD1, POLG2, ACER3, COQ8B, PLAAT1, ENO1, CANX, PPP2CA, DUSP16, CDKL1, DNAH2, NUSAP1, UVRAG, SNRPD2, POLN, PPP1R12A, SRC, SRRM5, SMOC1, RALY, FRMD4A, EYA2, TECTA, CRBN, FBXL13, PTPRM, RRM1, WDR27, INO80E, CDK5RAP3, SWAP70, ABI1, CHKA, SPON2, CCNB1, TRAM1, EDA, BNIP3L, ABCB1, PTRHD1, NBR1, SPATA7, MACROD2, TEF, RFX2, PPP1R9A, LMO3, LMNA, MRPS18C, EPS8L2, CUL7, CYB5R4, NOP58, SLCO1B3, CYREN, PTK2, RNF44, SPINK1, ADTRP, MLH1, MXRA7, CCDC60, DDA1, SASS6, TFRC, MKX, SLC49A3, SPINK5, RNF215, VWF, MTERF3, OSGIN1, EYA1, NRCAM, PPP3R1, TMEM101, KYAT3, MBD6, LATS2, TMEM243, ZNF786, ZNF621, TNPO2, NCBP2, TCEA3, FGF12, MELK, ZDHHC6, CDH12, SLC35D2, DNM1L, CDK6, FMNL1, UQCRQ, KCND2, B3GNT9, HOXC5, GPC6, FADS6, OPHN1, IL1RAPL1, LAMA3, CARS2
Column: 41598_2019_39878_MOESM1_ESM.xlsx-S2-Unnamed_31
Caption: were analyzed using defuse, a package for prediction fusion transcripts from RNA sequencing (RNA-seq) data**1**  Supplementary Dataset 1

Genes (46): ARID3C, KREMEN1, CCDC120, ZNF732, ZNF875, MSN, AQP5, FGF12, BACE2, DIO3, SHISA9, IQCN, MUC16, KCTD1, KISS1, JAK3, CACNA2D3, C7, ATP5ME, SLC29A1, LRRC69, KLHL23, DAND5, IGLL5, CRYGC, C22orf31, RHEX, RRM2, VPREB3, COL6A3, IRX5, KCNIP3, PARD3, GOLT1A, AQP6, WNT10A, HLA-DRB1, GLTPD2, CHCHD10, SIX4, INSL3, SLC49A3, DEFB126, DEMA1, NAA15, DAPL1
Column: 41598_2019_39878_MOESM1_ESM.xlsx-S4-Table_S4; 41598_2019_Article_39878.nxml--Genes
Caption: were analyzed using defuse, a package for prediction fusion transcripts from RNA sequencing (RNA-seq) data**1**  Supplementary Dataset 1

Genes (6): KDM4B, THADA, MUC16, ZNF560, NSG1, RNASEH2B
Column: 41598_2019_39878_MOESM1_ESM.xlsx-S5-Unnamed_20; 41598_2019_39878_MOESM1_ESM.xlsx-S5-Unnamed_30
Caption: were analyzed using defuse, a package for prediction fusion transcripts from RNA sequencing (RNA-seq) data**1**  Supplementary Dataset 1

Genes (9): ZNF559-ZNF177, ZSWIM4, MUC16, ZC3H4, PLB1, RARA, SLC1A6, OR7G2, B4GALT5
Column: 41598_2019_39878_MOESM1_ESM.xlsx-S5-Unnamed_21
Caption: were analyzed using defuse, a package for prediction fusion transcripts from RNA sequencing (RNA-seq) data**1**  Supplementary Dataset 1

Genes (9): OR7G2, SLC1A6, ZSWIM4, RARA, PLB1, B4GALT5, MUC16, ZC3H4, ZNF177
Column: 41598_2019_39878_MOESM1_ESM.xlsx-S5-Unnamed_31
Caption: were analyzed using defuse, a package for prediction fusion transcripts from RNA sequencing (RNA-seq) data**1**  Supplementary Dataset 1

Genes (104): ERCC4, AQP5, ZNF732, GOLT1A, SUPT20H, KISS1, DISP1, DYRK3, JPT1, DICER1, PRDM15, MAST3, PIGR, RAB33B, HDLBP, KCTD1, TANC1, SSBP2, PLCB1, UQCRC1, PABIR3, GSE1, FRG1, DSCC1, CHEK2, MRPL47, ERC2, WNT5A, CHCHD10, CDK18, XPR1, LDLRAP1, DCTN4, SPON2, BCR, FAM227B, JUND, ATP6V1B1, TCL1B, FSTL4, CREB1, RIPK4, ZNF875, SCARA3, ZNF510, SLC26A6, FGF12, INSL3, CXCR2, ANO7, RAB17, WNT6, ELK4, SLC5A5, GABRP, PAPOLA, NT5C, CLU, GMEB1, FCF1, MLPH, CCDC88A, TTC33, JAK3, CDHR2, DAPL1, ORAI2, IGLL5, IDH1, VPREB3, BACE2, IQCN, UFD1, RNF44, RRM2, TSPEAR, BAZ2B, NAA15, PIK3R2, PRKAA1, USP6NL, PID1, MSN, GOSR1, CACNA2D3, OTOP1, GGT5, NLRP6, TCL1A, ABHD12B, TOP3B, TMEM81, RSPO4, RAB3A, CCDC148, ACTL6A, HOXD1, ACBD6, VAX2, RHEX, ATF1, TM2D3, AQP6, WNT10A
Column: 41598_2019_39878_MOESM1_ESM.xlsx-S6-Unnamed_3
Caption: were analyzed using defuse, a package for prediction fusion transcripts from RNA sequencing (RNA-seq) data**1**  Supplementary Dataset 1

Paper: PMC6401071 (part 2 of 2)
